Paper: PMC12602745
Source: Rummagene, which extracts columns of genes from supplementary tables. Genes are given as human symbols even where the study used another organism, and not in the table's order.

Column: 10815_2025_3632_MOESM2_ESM.pdf-0-Gene_names
Genes (55): A2ML1, ACTN1, AKAP9, ANKRD28, APMAP, APOA2, APOE, APOL1, APOM, ATP9B, ATRN, AZGP1, B2M, BPIFB1, BZW1, C3, CCN5, CD5L, CFAP46, CFD, CFHR5, CNDP1, CP, EFCAB5, EFEMP2, F2, FBN1, FCN3, FGG, GC, GSN, IGFALS, IGFBP2, ITIH2, KLKB1, LALBA, LCAT, LYSMD2, PAPLN, PKM, PLTP, PSG11, QSOX1, RARRES2, RCN1, SAA2, SAA4, SMC5, SOD3, SPP2, SVEP1, TPD52L2, TPM4, TRIM66, UBE3C

Column: 10815_2025_3632_MOESM2_ESM.pdf-1-F8
Genes (68): AHSG, AMBP, ANG, APCS, APOA1, APOB, APOC3, APOD, APOE, APOH, ATP1A1, C1QB, C1QC, C1S, C5, C8A, C8B, C9, CAT, CFB, CFH, CFI, CRH, CSF1R, CST3, CSTA, F10, F11, F13B, F2, F7, F9, FGA, FGB, FGG, GAPDH, GC, GSN, HPR, HPX, IGF2, KLKB1, KNG1, LCAT, LGALS1, MGP, MMP2, MPO, P4HB, PAEP, PF4, PLEK, PLG, PPBP, PROC, PROS1, RNASE1, S100A9, SERPINA3, SERPINA7, SERPIND1, SERPINF2, SERPING1, SOD3, SPARC, TTR, VTN, VWF

Column: 10815_2025_3632_MOESM2_ESM.pdf-2-C4A
Genes (67): ACTB, AFM, APEH, APOC4, B2M, BLM, BMP1, C4B, C4BPB, C7, CAMP, CCL18, CD99, CDH11, CDH6, CENPF, CETP, CFP, CHGA, CPN2, F5, FBLN1, FLNA, GPX3, HBA1, HLA-C, HSP90B1, HSPA5, IGFALS, IGFBP3, IGFBP5, INHBC, ITIH1, ITIH2, LBP, LCN1, LIMS1, LUM, LYZ, MAP3K7CL, MASP1, MBL2, MST1, MYL9, NID1, PDIA4, PF4V1, PLTP, PON1, PSMA6, RNASE4, S100A7, SAA1, SAA4, SELENOP, SERPINA4, SERPINF1, SMARCA1, ST6GAL1, TFPI2, THBS4, TIMP2, TPM4, VCL, VEGFC, YWHAE, YWHAZ

Column: 10815_2025_3632_MOESM2_ESM.pdf-3-GPLD1
Genes (68): ABCA13, ACSF2, ADAMTS13, ADAMTSL4, ADIPOQ, ANGPTL6, ANKRD31, ANKRD44, APOA5, APOF, C16orf46, CCDC122, CDC42BPA, CDK3, CENPE, CFHR1, CFHR3, CFHR4, CKAP4, CSPG4, DHX29, DNAH5, DSG2, DST, EBI3, EFEMP1, FAM184A, FBLN2, FCN2, FSIP2, GANAB, GRHL2, GUCY1A1, HABP2, HGFAC, HYAL1, IHH, ILK, ITIH3, ITIH4, KIF19, LGALS3BP, LMOD3, LRP1, LYSMD2, MCOLN2, NAV2, NUCB1, OIT3, PCDH1, PCOLCE, PCSK9, PSG9, PXDN, QPCT, RCN1, SBSN, SERPINA11, SH3D19, SHLD1, SLAIN1, SPARCL1, SPP2, SUMO4, SUZ12, TAF9, TCIRG1, TNRC6A

Column: 10815_2025_3632_MOESM2_ESM.pdf-4-CPB2
Genes (57): A2ML1, ADAM12, AKAP9, ANTXR1, APMAP, APOL1, APOM, ATP9B, ATRN, C1R, C5, CALML5, CCN5, CFB, CFD, CFHR5, CNDP1, COLEC11, CP, CRTAC1, CSTA, DNAH8, EFCAB5, EFEMP2, F10, F13A1, F2, F9, FCN1, FCN3, GNPTG, HP, HPR, HYOU1, JCHAIN, KNG1, LALBA, MASP2, MTCL1, NDUFS8, PCDH12, PCDH18, PCYOX1, PGLYRP2, PLG, PSG11, RARRES2, SCGB3A1, SDF4, SEC24D, SERPINA1, SERPINA10, SERPINI1, STAB1, TPD52L2, TRIM66, UIMC1

Column: 10815_2025_3632_MOESM2_ESM.pdf-5-Ig_lambda_chain_V-II_region_MGC_1
Genes (57): AHSG, AMBP, ANG, APCS, APOA1, APOA4, APOB, APOD, APOE, ASGR2, ATP1A1, C1QA, C1QB, C1S, C4A, C4B, C7, C8A, C8B, C9, CAT, CFH, CFI, CHGA, CLU, CSF1R, F11, F13B, F7, FGA, FGB, FGG, FN1, GC, HPX, IGFBP1, KLKB1, LCAT, LTF, MGP, P4HB, PAEP, PF4, PROC, PROS1, S100A9, SERPINA7, SERPINF2, SERPING1, SLPI, SOD3, SPARC, THBS1, TTR, TUBB, VIM, VWF

Column: 10815_2025_3632_MOESM2_ESM.pdf-6-PSG1
Genes (83): ACTB, APEH, APOC4, AZGP1, B2M, BLM, BMP1, CA6, CAMP, CCL18, CD99, CDH5, CDH6, CENPE, CETP, CFHR1, CFHR2, CFHR3, CFP, CKMT1A, COL18A1, CPN2, DGKG, DSC2, DST, EFEMP1, F5, FBLN1, FBN2, FLNA, GPLD1, GPX3, HABP2, HGFAC, IGFALS, IGFBP3, IGFBP5, ILK, INHBC, INHBE, ITIH1, ITIH3, LCN1, LGALS3BP, LMOD3, LRP1, LUM, LYZ, MAP3K7CL, MASP1, MMRN1, MST1, ORM2, PAPPA, PDIA3, PIP, PLCG2, PPP2R3A, PRG2, PSG2, PSG3, PSG6, PSMA6, RNASE4, S100A7, SAA4, SELENOP, SEMA3B, SERPINA4, SERPINF1, SMARCA1, SPP2, ST6GAL1, SUZ12, TCIRG1, TGFBI, THBS4, TPM4, TUBA1B, UBE3C, VEGFC, YWHAG, YWHAZ

Column: 10815_2025_3632_MOESM2_ESM.pdf-7-ECM1
Genes (56): ABCA13, ACSF2, ADAMTS13, ADAMTSL4, ADGRG2, AKAP9, ANGPTL4, ANGPTL6, ANKRD31, ANKRD44, APMAP, APOA5, BPIFB1, BZW1, CALML5, CCDC122, CFHR4, CFHR5, CNDP1, CPB2, CRTAC1, CSPG4, DNAH5, DNAH8, FILIP1L, HTRA1, ISYNA1, KDM3B, MCOLN2, NAV2, OIT3, OR52B4, PAMR1, PCSK9, PCYOX1, PDGFC, PGLYRP2, PRG4, QPCT, RARRES2, SCGB3A1, SERPINA10, SERPINA11, SERPINI1, SLAIN1, SLC27A4, SPATA21, STAB1, SVEP1, TCAF1, TNRC6A, TRIM8, TSKU, TTN, TUBA1C, UIMC1

Column: 10815_2025_3632_MOESM2_ESM.pdf-8-IGKV1-8_IGKV1-9
Genes (62): A1BG, A2ML1, ADAM12, AMBP, ANG, APCS, APOA1, APOB, APOC1, APOC2, APOE, APOL1, APOM, ATP1A1, ATP9B, ATRN, C1QB, C1QC, C1R, C3, C5, CAT, CCN5, CFB, CP, CSTA, EFCAB5, F10, F11, F12, F13A1, F13B, F2, F9, FCN1, FCN3, FGA, FGB, FGG, GC, HPR, HPX, HRG, IGF1, JCHAIN, KLKB1, LALBA, LCAT, MASP2, NDUFS8, PAPLN, PF4, PLG, PPBP, RBP4, SEC24D, SERPINA1, SERPIND1, SLPI, TPD52L2, TTR, VWF

Column: 10815_2025_3632_MOESM2_ESM.pdf-9-Ig_heavy_chain_V-II_region_ARH-77_1
Genes (70): ACTB, ACTN1, APOC4, BLM, BLVRB, BMP1, C1S, C4A, C4B, C8A, C8B, CA6, CAMP, CD14, CFH, COL18A1, CRH, CSF1R, F5, F7, FBLN1, FBN1, FBN2, FLNA, GPX3, IGFALS, IGFBP5, INHBC, ITIH1, ITIH2, LCN1, LGALS1, LIMS1, LYZ, MASP1, MBL2, MGP, MST1, MYH9, MYL6, P4HB, PAEP, PDIA4, PF4V1, PIP, PLCG2, PLEK, PLTP, PRG2, PROS1, PSG1, PSG2, PSMA6, S100A7, SAA1, SELENOP, SERPINF2, SMARCA1, SOD3, SPARC, ST6GAL1, TFPI2, THBS1, THBS4, TIMP2, TPM3, TPM4, VCL, VEGFC, YWHAZ

Column: 10815_2025_3632_MOESM2_ESM.pdf-10-HBA1
Genes (66): ACSF2, ADAMTS13, ADAMTSL4, ADGRG2, ADIPOQ, ANGPTL6, ANKRD44, BPIFB1, BPIFC, C16orf46, CDK3, CENPE, CFHR1, CFHR3, CNDP1, DHX29, DNAH5, DNAH8, DSC2, ECM1, EFEMP1, FCN2, FERMT3, FSIP2, GANAB, GOLM1, GUCY1A1, HABP2, HGFAC, HSPH1, HTRA1, ILK, ITIH3, ITIH4, LTBP1, LYSMD2, NBEAL1, OAF, OIT3, OR52B4, PCSK9, PLA2G7, PRG4, PSG4, PSG6, PSG9, PXDN, SCGB3A1, SEMA3B, SERPINA11, SERPINI1, SH3D19, SLAIN1, SLC27A4, SPATA21, SPP2, SUMO4, SUZ12, TCIRG1, TGFBI, TNRC6A, TSKU, TTN, UBE3C, UIMC1, VMO1

Column: 10815_2025_3632_MOESM2_ESM.pdf-11-COLEC11
Genes (51): A2ML1, ANGPTL4, ANTXR1, APMAP, APOA1, APOA2, APOE, APOL1, APOM, ATP9B, ATRN, C1R, CCN5, CD5L, CFB, CFD, CFHR5, COLEC10, CP, CRTAC1, CST3, CSTA, EFCAB5, EFEMP2, F10, F12, F2, F9, FBLN5, FCN3, GNPTG, IGF2, ISYNA1, ITM2B, KNG1, MASP2, PAPLN, PCDH18, PCYOX1, PDGFC, PIGR, PLG, PSG11, QSOX1, SERPINA10, SERPINA3, STAB1, TCAF1, TLN1, TPD52L2, TRIM66

Column: 10815_2025_3632_MOESM2_ESM.pdf-12-APOC3
Genes (75): AHSG, ANG, APCS, APOA4, APOB, APOD, ASGR2, BMP1, C1QB, C1QC, C1S, C4A, C4B, C4BPB, C7, C8A, C8B, C8G, CA6, CAT, CETP, CFH, CFI, CHGA, CPN2, CRH, CSF1R, F11, F13B, F5, F7, FBLN1, FGB, FLNA, GAPDH, GC, GPX3, GSN, HPX, HRG, HSP90B1, HSPA5, IGFBP3, ITIH1, ITIH2, KLKB1, LCAT, LGALS1, LPA, LRG1, LTF, MMP2, MPO, ORM1, ORM2, P4HB, PAEP, PDIA4, PF4, PF4V1, PIP, PLEK, PROC, PROZ, RNASE1, S100A9, SERPINA5, SERPINA7, SERPIND1, SERPINF2, SERPING1, SOD3, ST6GAL1, TTR, VWF

Column: 10815_2025_3632_MOESM2_ESM.pdf-13-IGFBP5
Genes (67): ADIPOQ, APOC4, APOF, B2M, BLM, CALR, CAMP, CDH5, CDK3, CENPE, CENPF, CFHR1, CFHR3, CFP, CKAP4, COMP, DGKG, DST, EBI3, EFEMP1, FBN1, FCN2, FGL1, FSIP2, GANAB, GIT2, GPLD1, GUCY1A1, HABP2, HBA1, HYAL1, IGFALS, IHH, ILK, INHBC, ITIH3, ITIH4, KIF19, LIMS1, LMOD3, LRP1, MAP3K7CL, MASP1, MST1, NUCB1, PCOLCE, PLTP, PON3, PSG6, PSMA6, QPCT, RNASE4, S100A7, SAA4, SELENOP, SERPINA4, SH3D19, SMARCA1, SPP2, SVEP1, TAF9, TCIRG1, TGFBI, THBS4, UBE3C, VEGFC, YWHAE

Column: 10815_2025_3632_MOESM2_ESM.pdf-14-ANKRD36C_ANKRD36
Genes (56): A2ML1, ABCA13, ADAM12, ADAMTSL4, AKAP9, ANGPTL6, ANKRD31, ANKRD44, ANTXR1, APMAP, APOA5, APOL1, ATP9B, C16orf46, CALML5, CCDC122, CNDP1, COLEC11, CPB2, CRTAC1, CSPG4, DNAH5, DNAH8, EFCAB5, FAM184A, FCN1, GNPTG, GRHL2, HYOU1, ITLN1, LYSMD2, MASP2, MCOLN2, MTCL1, NAV2, NDUFS8, OIT3, PCDH12, PCDH18, PCSK9, PCYOX1, PGLYRP2, PXDN, QSOX1, RARRES2, SCGB3A1, SERPINA10, SERPINA11, SERPINI1, SHLD1, SLAIN1, SUMO4, TNRC6A, TPD52L2, TRIM66, UIMC1

Column: 10815_2025_3632_MOESM2_ESM.pdf-15-FCN3
Genes (66): AHSG, APCS, APOA1, APOA4, APOB, APOD, APOE, APOH, APOM, ASGR2, ATP1A1, ATRN, C1QA, C1QB, C1QC, C1R, C5, C8A, C8B, CAT, CCN5, CFB, CFD, CFH, CP, CSF1R, CSTA, EFEMP2, F11, F12, F13A1, F13B, F2, F8, F9, FGA, FGB, FGG, GC, HPR, HPX, HSP90AA1, JCHAIN, KLKB1, KNG1, LALBA, LCAT, LTF, MGP, MMP2, P4HB, PAPLN, PF4, PPBP, PROC, PROS1, SEC24D, SERPINC1, SERPIND1, SERPING1, SLPI, SOD3, TPM3, TTR, TUBB, VWF

Column: 10815_2025_3632_MOESM2_ESM.pdf-16-VIM
Genes (69): ACTB, AFM, APEH, APOC4, B2M, BLM, BMP1, C1S, C4B, CA6, CAMP, CD99, CDH11, CDH5, CENPE, CENPF, CETP, CFHR1, CFHR2, CFHR3, CKMT1A, COL18A1, DST, EFEMP1, F5, F7, FBLN1, FBN1, FBN2, FLNA, GPLD1, GPX3, GUCY1A1, HSD17B1, IGFALS, IGFBP1, IGFBP4, IGFBP5, INHBC, ITIH1, ITIH3, LCN1, LUM, LYZ, MAP3K7CL, MASP1, MMRN1, MST1, NID1, PAEP, PDIA3, PIP, PLCG2, PPP2R3A, PRDX6, PRG2, PSG1, PSG2, PSG4, PSMA6, RNASE4, S100A7, SAA4, SERPINF2, SMARCA1, SPP2, THBS4, TUBA1B, YWHAZ

Column: 10815_2025_3632_MOESM2_ESM.pdf-17-SEMA3B
Genes (66): ABCA13, ADAMTS13, ADAMTSL4, ADGRG2, ADIPOQ, ANGPTL6, ANKRD31, ANKRD44, APMAP, APOA5, CALML5, CCDC122, CFAP46, CFHR4, CFHR5, CNDP1, CNTRL, CPB2, CRTAC1, CSPG4, DHX29, DNAH5, DNAH8, ECM1, FCN2, FILIP1L, GIT2, HABP2, HTRA1, IGF2BP1, ILK, KDM3B, LYSMD2, MCOLN2, MTCL1, NAV2, OIT3, OR52B4, PAMR1, PAPPA, PCDH18, PCSK9, PCYOX1, PGLYRP2, PON3, PRG4, PSG11, QPCT, RARRES2, SCGB3A1, SERPINA10, SERPINI1, SLAIN1, SLC27A4, SPARCL1, STAB1, SUZ12, SVEP1, TCAF1, TCIRG1, TGFBI, TRIM8, TSKU, TTN, UBE3C, UIMC1

Column: 10815_2025_3632_MOESM2_ESM.pdf-18-IGKV2D-28
Genes (46): A2M, A2ML1, ADAM12, AMBP, APOA1, APOE, APOL1, APOM, ATP9B, ATRN, C1QB, C1QC, C1R, C5, CCN5, CFB, CFD, CP, CSTA, DCDC1, EFCAB5, F10, F12, F13A1, F2, F9, FCN3, FGA, FGB, FGG, FN1, GC, HPR, IGF2, KNG1, LALBA, LRG1, MASP2, NDUFS8, PAPLN, PPBP, RBP4, SEC24D, TPD52L2, TRIM66, TTR

Column: 10815_2025_3632_MOESM2_ESM.pdf-19-PF4
Genes (78): A1BG, ACTN1, ANG, APEH, APOA4, APOD, ATP1A1, BLVRB, C1S, C4A, C4B, C7, C8A, C8B, CA6, CAT, CD99, CETP, CFH, CKMT1A, CRH, CSF1R, ENO1, F11, F13B, F5, F7, FBLN1, FLNA, GAPDH, GPX3, GSN, HPX, HSD17B1, HSP90AA1, HSPA5, IGF1, IGFBP3, IGFBP4, IGFBP5, ITGA2B, ITIH2, KLKB1, LCAT, MGP, MMP2, MPO, MST1, P4HB, PAEP, PDIA4, PF4V1, PKM, PLCG2, PLEK, PRG2, PROC, PROS1, PSG1, PSG2, RNASE4, S100A7, S100A8, SAA2, SERPINA7, SERPIND1, SERPING1, SMARCA1, SOD3, SPARC, ST6GAL1, TF, THBS1, THBS4, TIMP2, TPM3, VTN, VWF

Column: 10815_2025_3632_MOESM2_ESM.pdf-20-SAA4
Genes (73): ACTB, ADAMTSL4, ADIPOQ, APOA5, APOC4, BLM, BZW1, C16orf46, CDH11, CDK3, CENPE, CENPF, CFHR1, CFHR2, CFHR3, COL18A1, CSPG4, DSC2, DST, ECM1, EFEMP1, FBN1, FCN2, GANAB, GPLD1, GUCY1A1, HABP2, HBA1, HBB, IGFALS, ILK, INHBC, ITIH3, ITIH4, KIAA0753, KSR2, LIMS1, LMOD3, LRP1, LTBP1, LYZ, MAP3K7CL, MASP1, MFAP5, MKI67, MYH9, NBEAL1, NBPF10, PAPPA, PCDH1, PCOLCE, PLA2G7, PSG3, PSG6, PSG9, PSMA6, ROCK1, SELENOP, SEMA3B, SH3D19, SPATA21, SPP2, STXBP5, SUMO4, SUZ12, TCIRG1, TFPI2, TGFBI, TUBA1B, UBE3C, VEGFC, VMO1, YWHAZ

Column: 10815_2025_3632_MOESM2_ESM.pdf-21-SERPINA11
Genes (51): A2ML1, ACSF2, ADGRG2, ANGPTL3, ANGPTL6, ANKRD28, ANKRD44, ANTXR1, APMAP, APOL1, ATRN, BPIFC, CALML5, CD5L, CFHR5, CPB2, DNAH5, DNAH8, EFCAB5, FCN3, FERMT3, FYCO1, GNPTG, GOLM1, HSPH1, HTRA1, LYSMD2, MASP2, NOTCH3, OIT3, OR52B4, PAPPA2, PCSK9, PCYOX1, PGLYRP2, PRG4, PSG11, PXDN, QSOX1, SCGB3A1, SERPINA10, SLAIN1, STAB1, TCAF1, TLN1, TNRC6A, TPD52L2, TRIM66, TSKU, TTN, UIMC1

Column: 10815_2025_3632_MOESM2_ESM.pdf-22-PAPLN
Genes (63): AHSG, AMBP, ANG, APCS, APOA1, APOA4, APOB, APOC3, APOD, APOE, APOH, APOM, ATP1A1, C1QB, C1QC, C1R, C4BPA, C5, CAT, CFB, CFD, CFI, CP, CRH, CST3, CSTA, EFEMP2, F10, F11, F12, F13B, F2, F8, F9, FGA, FGB, GAPDH, GC, GSN, HPR, HRG, IGF2, JCHAIN, KNG1, LCAT, LRG1, LTF, MPO, PF4, PIGR, PLG, PPBP, PROC, PROS1, S100A9, SERPINA3, SERPINA5, SERPINA7, SERPIND1, SERPING1, TTR, VTN, VWF

Column: 10815_2025_3632_MOESM2_ESM.pdf-23-P4HB
Genes (74): AFM, APEH, ASGR2, BMP1, C1S, C4A, C4B, C4BPB, C6, C7, C8A, C8B, C8G, CA6, CALR, CAMP, CD99, CDH5, CETP, CFH, CFHR2, CFP, CHGA, COL18A1, COMP, CPN2, CSF1R, DGKG, F5, FBLN1, FBN1, FLNA, GPX3, HSP90B1, HSPA5, IGFALS, IGFBP1, IGFBP3, IGFBP5, ITIH1, ITIH2, LBP, LCN1, LIMS1, LPA, MASP1, MBL2, MMP2, MST1, NID1, ORM2, PAEP, PDIA4, PF4V1, PLEK, PON1, PRDX6, PROZ, PSG2, RNASE1, RNASE4, S100A7, SAA1, SAA4, SELENOP, SERPINF1, SERPINF2, SMARCA1, SOD3, SPARC, ST6GAL1, THBS4, VCL, VEGFC

Column: 10815_2025_3632_MOESM2_ESM.pdf-24-LUM
Genes (71): ABCA13, ADAMTS13, ADAMTSL4, ADIPOQ, APOA5, APOC4, APOF, B2M, BLM, C16orf46, CCDC122, CDC42BPA, CDH6, CDK3, CENPE, CFHR1, CFHR3, CKAP4, CLTC, CSPG4, DHX29, DSG2, DST, EBI3, EFEMP1, FBLN2, FCN2, FGL1, FSIP2, GANAB, GPLD1, GRHL2, GUCY1A1, HABP2, HBA1, HGFAC, HYAL1, IHH, ILK, INHBC, ITIH3, ITIH4, KIF19, KSR2, LGALS3BP, LMOD3, LRP1, LYSMD2, LYZ, MAP3K7CL, NUCB1, PCDH1, PCOLCE, PLTP, PON3, PSG4, PSMA6, QPCT, RCN1, SERPINA11, SH3D19, SPARCL1, SPP2, SUMO4, SUZ12, SVEP1, TAF9, TCIRG1, TGFBI, UBE3C, YWHAE

Column: 10815_2025_3632_MOESM2_ESM.pdf-25-NAV2
Genes (53): A2ML1, ACSF2, ADAM12, AKAP9, ANGPTL6, ANKRD31, ANKRD44, ANTXR1, APMAP, APOL1, ATP9B, CALML5, CFHR4, CFHR5, CNDP1, COLEC11, CPB2, CRTAC1, DNAH5, DNAH8, EFCAB5, FAM184A, FCN1, FCN3, GNPTG, HYOU1, ITLN1, MASP2, MCOLN2, MINPP1, MTCL1, NDUFS8, OIT3, PCDH12, PCDH18, PCSK9, PCYOX1, PGLYRP2, PSG11, PXDN, QSOX1, RARRES2, SCGB3A1, SDF4, SERPINA10, SERPINI1, SHLD1, SLAIN1, SULT2B1, TNRC6A, TPD52L2, TRIM66, UIMC1

Column: 10815_2025_3632_MOESM2_ESM.pdf-26-ATRN
Genes (62): A1BG, AHSG, ANG, APOA1, APOA4, APOB, APOD, APOE, APOM, ASGR2, ATP1A1, C1QA, C1QB, C1QC, C1R, C4BPA, C9, CAT, CCN5, CFB, CFD, CFI, CP, CSTA, EFEMP2, F10, F11, F12, F13A1, F13B, F2, F8, F9, FGA, FGB, FGG, FN1, GC, HP, HPX, JCHAIN, KLKB1, KNG1, LALBA, LCAT, LRG1, LTF, P4HB, PAPLN, PF4, PLG, PROC, PROS1, SEC24D, SERPINA1, SERPINA7, SERPINC1, SERPIND1, SERPING1, SLPI, TTR, VWF

Column: 10815_2025_3632_MOESM2_ESM.pdf-27-CSF1R
Genes (75): AFM, APEH, APOC4, BLM, BMP1, C1S, C4B, C7, C8A, C8B, CA6, CAMP, CASP14, CCL18, CD99, CDH11, CDH5, CENPF, CETP, CFH, CFHR2, CFP, CHGA, CKMT1A, CLU, COL18A1, CPN2, DGKG, F5, F7, FBLN1, FBN1, FBN2, FLNA, GPX3, HSP90AA1, IGFALS, IGFBP1, IGFBP3, IGFBP4, IGFBP5, INHBC, ITIH1, LCN1, LUM, MAP3K7CL, MASP1, MGP, MKI67, MMP2, MST1, NID1, ORM2, PAEP, PDIA3, PIP, PLCG2, PRDX6, PRG2, PSG1, PSG2, RNASE4, S100A7, SAA4, SELENOP, SERPINA4, SERPINF1, SERPINF2, SPARC, ST6GAL1, THBS1, THBS4, TUBB, VEGFC, VIM

Column: 10815_2025_3632_MOESM2_ESM.pdf-28-INHBE
Genes (62): ABCA13, ACTB, ADAMTS13, ADAMTSL4, ADGRG2, ADIPOQ, ANKRD31, ANKRD44, APOA5, B2M, CCDC122, CENPE, CFAP46, CFHR3, CNTRL, DHX29, DST, ECM1, EFEMP1, FCN2, FILIP1L, GIT2, GOLM1, GPLD1, HABP2, ILK, ITIH3, KDM3B, LMOD3, LRP1, LYSMD2, LYZ, MCOLN2, MMRN1, NAV2, PAMR1, PAPPA, PCOLCE, PCSK9, PON3, PPP2R3A, PSG3, PSG4, PSG6, PSMA6, QPCT, SEMA3B, SH3D19, SLAIN1, SLC27A4, SPARCL1, SPATA21, SPP2, SUZ12, SVEP1, TCIRG1, TGFBI, TNRC6A, TPM4, TUBA1B, UBE3C, YWHAZ

Column: 10815_2025_3632_MOESM2_ESM.pdf-29-OR52B4
Genes (58): A2ML1, ACSF2, ADAM12, ANGPTL6, APMAP, APOL1, APOM, ATP9B, ATRN, C1R, CALML5, CCN5, CFB, CFHR4, CFHR5, CNDP1, COLEC11, CP, CPB2, CRTAC1, DCDC1, DNAH5, DNAH8, EFCAB5, F10, F12, F13A1, F2, F9, FCN3, HPR, HTRA1, IGF2BP1, LALBA, MASP2, NDUFS8, OIT3, PAPLN, PCDH18, PCYOX1, PGLYRP2, PLG, PRG4, QSOX1, RARRES2, SCGB3A1, SEC24D, SERPINA10, SERPINC1, SERPINI1, STAB1, TCAF1, TPD52L2, TRIM66, TRIM8, TSKU, TTN, UIMC1

Column: 10815_2025_3632_MOESM2_ESM.pdf-30-SERPINA1
Genes (61): A1BG, AMBP, ANG, APOA1, APOA4, APOB, APOC1, APOD, APOE, ATP1A1, C1QB, C1QC, C2, C3, C4BPA, C5, C8A, C8B, CAT, CFH, CSF1R, CSTA, F11, F13B, F7, FGA, FGB, FGG, FN1, GAPDH, GC, GSN, HPX, HRG, HSP90AA1, IGF1, IGF2, JCHAIN, KLKB1, KNG1, LCAT, LGALS1, LRG1, MGP, MMP2, MPO, P4HB, PLEK, PPBP, PROC, PROS1, RBP4, S100A8, SERPINA7, SERPIND1, SERPING1, SOD3, THBS1, TPM3, TTR, VWF

Column: 10815_2025_3632_MOESM2_ESM.pdf-31-PAEP
Genes (72): ACTB, ACTN1, APEH, APOC4, BLM, BLVRB, C1S, C4A, C4B, C7, CA6, CAMP, CD99, CDK3, CENPF, CETP, CFHR2, CFP, CKMT1A, COL18A1, F5, FBLN1, FBN1, FBN2, FLNA, GPLD1, GPX3, HBA1, HBB, HSD17B1, HSPA5, IGFALS, IGFBP3, IGFBP4, IGFBP5, INHBC, ITIH1, ITIH2, LCN1, LIMS1, LYZ, MAP3K7CL, MASP1, MBL2, MKI67, MST1, MYH9, MYL9, NEB, PAEP, PF4V1, PIP, PKM, PLCG2, PRG2, PSG1, PSG2, PSMA6, RNASE4, S100A7, SAA4, SELENOP, SMARCA1, SPARC, ST6GAL1, TFPI2, THBS4, TIMP2, TPM4, TUBA1B, VEGFC, YWHAZ

Column: 10815_2025_3632_MOESM2_ESM.pdf-32-PSG9
Genes (70): ACSF2, ADAMTS13, ADAMTSL4, ADGRG2, ANGPTL6, ANKRD44, APOA5, BPIFB1, BPIFC, BZW1, CENPE, CFHR3, CNDP1, CPB2, CSPG4, DNAH5, DNAH8, DST, ECM1, EFEMP1, FCN2, FERMT3, FSIP2, GANAB, GOLM1, GUCY1A1, HABP2, HGFAC, HSPH1, HTRA1, ILK, ITIH3, ITIH4, KIAA0753, KSR2, LMOD3, LRP1, LTBP1, LYSMD2, MFAP5, NBEAL1, OAF, OIT3, OR52B4, PAPPA, PCDH1, PCOLCE, PCSK9, PLA2G7, PRG4, PSG4, PSG6, PXDN, ROCK1, SEMA3B, SERPINA11, SH3D19, SLAIN1, SPATA21, SPP2, STXBP5, SUMO4, SUZ12, TCIRG1, TGFBI, TNRC6A, TSKU, TTN, UBE3C, VMO1

Column: 10815_2025_3632_MOESM2_ESM.pdf-33-PGLYRP2
Genes (24): ANGPTL3, ANTXR1, APMAP, CALML5, CFHR5, COLEC11, CRTAC1, FBLN5, FYCO1, GNPTG, ISYNA1, ITM2B, NOTCH3, PCDH18, PCYOX1, PDGFC, PSG11, SCGB3A1, SERPINA10, SERPINI1, STAB1, TCAF1, TLN1, UIMC1

Column: 10815_2025_3632_MOESM2_ESM.pdf-34-Gene_names
Genes (24): ADAM12, ANG, APOL1, C1QA, C1QC, C1R, CD5L, CST3, F10, F12, F2, F9, FCN1, FGA, FGB, FGG, FN1, KNG1, LALBA, PIGR, PLG, SEC24D, SERPINA3, TRIM66

Column: 10815_2025_3632_MOESM2_ESM.pdf-35-HRG
Genes (62): A1BG, ADIPOQ, AFM, APOA4, APOD, ATP1A1, BTD, C1S, C2, C4BPB, C8G, CAMP, CCL18, CDH6, CFP, COL18A1, CPN2, DGKG, ECM1, ENO1, F13B, FBLN1, FBN2, FLNA, GAPDH, GPLD1, GSN, HGFAC, IGFBP1, IGFBP4, IGFBP5, IHH, ITIH2, ITIH3, LCN1, LYZ, MASP1, MGP, MKI67, ORM2, PAEP, PAPPA, PDIA3, PLEK, PON3, PPP2R3A, PRDX6, PRG2, PSG1, PSG2, PSG3, PSG4, PSG6, PSG9, SERPING1, ST6GAL1, SUZ12, TPM4, TUBA1B, VEGFC, VWF, YWHAE

Column: 10815_2025_3632_MOESM2_ESM.pdf-36-FILIP1L
Genes (39): ACSF2, ADAM12, ADAMTS13, ADAMTSL4, ADGRG2, AGT, ANGPTL6, ANKRD44, APOM, C16orf46, COLEC11, CPB2, CST3, CSTA, DCDC1, EFCAB5, F10, F2, FBLN5, GOLM1, HTRA1, IGF2BP1, JCHAIN, KDM3B, KNG1, KSR2, LALBA, LRRC53, PAMR1, PAPLN, PCDH18, PCYOX1, PSG11, QSOX1, SEC24D, SERPINA3, SVEP1, TRIM8, TSKU

Column: 10815_2025_3632_MOESM2_ESM.pdf-37-IGKC
Genes (60): A1BG, ANG, APOA1, APOA4, APOC1, APOC2, ASGR2, ATP1A1, AZGP1, BTD, C1QC, C7, C8G, CALR, CDH6, CFP, COL18A1, DGKG, F11, FBLN1, FBN1, FGA, FLNA, FN1, GPX3, HSPA5, IGF1, IGFALS, IGFBP4, ITIH1, ITIH2, LBP, LCN1, LGALS1, MASP1, MGP, MKI67, MMP2, MYH9, ORM1, PAEP, PF4, PLCG2, PLTP, PON1, PPBP, PRKCSH, PROS1, PSG1, PZP, RBP4, S100A8, SAA4, SERPINA5, SERPINA6, SERPINA7, SERPINF1, SHBG, TF, VTN

Column: 10815_2025_3632_MOESM2_ESM.pdf-38-MAP3K7CL
Genes (45): ACSF2, ADAMTS13, ADGRG2, ADIPOQ, ANGPTL6, ANKRD44, ANTXR1, APMAP, BPIFC, CDC42BPA, CFAP46, CFHR3, CNDP1, COLEC10, COLEC11, CSPG4, ECM1, EFCAB5, EFEMP1, FBLN5, FGL1, GNPTG, HABP2, HSPH1, HYAL1, ITM2B, KIAA0753, KSR2, LMOD3, LTBP1, LYZ, MCOLN2, NBEAL1, OAF, PCDH12, PSG11, PSG4, QSOX1, SCGB3A1, SLAIN1, SPATA21, SPP2, SUZ12, TCIRG1, TSKU

Column: 10815_2025_3632_MOESM2_ESM.pdf-39-APOL1
Genes (61): ACTB, ACTN1, APOD, ASGR2, AZGP1, BMP1, C16orf46, C4BPA, C4BPB, C8A, CCL18, ENO1, F11, F12, F13B, FBLN1, FBN2, FCN2, FGA, FGB, FGG, FLNA, GAPDH, GPLD1, GSN, HABP2, HGFAC, HRG, IGFALS, IGFBP2, IGFBP3, LBP, LGALS3BP, MASP1, MYH9, NID1, PAPPA, PCOLCE, PKM, PLG, PPP2R3A, PRG2, PROS1, PSG1, PSG2, PSG3, PSG4, PSG6, PZP, RBP4, SAA4, SEMA3B, SERPINA7, SHBG, SVEP1, TPM3, TPM4, TRIM66, TUBA1B, VTN, YWHAZ

Column: 10815_2025_3632_MOESM2_ESM.pdf-40-ADAMTSL4
Genes (58): ACTB, ADAM12, AHSG, ANG, ANGPTL3, ANGPTL6, APMAP, APOA1, APOA2, APOA4, APOD, APOE, APOL1, C1QA, C1S, C8A, C9, CDH13, CDH5, CDH6, CFAP46, CFD, COMP, F10, F11, FBLN1, FERMT3, FETUB, FGG, FGL1, GC, GSN, HSP90AA1, HTRA1, IGF2BP1, IGFBP5, ITIH4, KSR2, MBL2, PCOLCE, PON3, PROS1, PSG11, PSG2, PSG3, PSG4, PSG6, PSG9, RARRES2, S100A8, SAA4, SLPI, SOD3, SPP2, TLN1, TRIM8, TSKU, UIMC1

Column: 10815_2025_3632_MOESM2_ESM.pdf-41-C4BPA
Genes (55): ADAM12, APMAP, APOA4, APOC3, APOD, BMP1, BTD, C1R, C1S, C6, C8A, CA1, CA6, CD14, CDH13, COMP, CST3, F9, FBLN1, FCN1, FETUB, GPX3, GSN, HRG, HSP90AA1, HTRA1, IGFALS, IGFBP4, IGFBP5, LBP, LGALS3BP, LUM, MYL9, NID1, PAEP, PON1, PON3, PROS1, PSG1, PSG2, PSG3, PSG6, PZP, S100A8, SAA4, SERPINA1, SERPINA6, SERPINA7, SHBG, SLPI, SPP2, SVEP1, TFPI2, VCAM1, VTN

Column: 10815_2025_3632_MOESM2_ESM.pdf-42-SEPP1
Genes (56): ACTG1, ADAM12, ANGPTL3, ANGPTL4, APOA4, APOH, APOL1, APOM, B2M, BPIFB1, C1QC, C1R, C2, C4BPA, CFD, CFI, CKMT1A, COMP, F11, F9, FGG, GSN, HABP2, HGFAC, HP, HRG, HTRA1, INHBE, LALBA, LGALS3BP, LUM, MGP, MINPP1, MYH9, NUCB1, P4HB, PDGFC, PLTP, PSG11, PSG3, PSG4, PSG6, PSG9, QSOX1, RBP4, RCN1, SDF4, SERPINA1, SHBG, SOD3, SPP2, STAB1, SULT2B1, SVEP1, TTR, VTN

Column: 10815_2025_3632_MOESM2_ESM.pdf-43-APOA4
Genes (37): ADAMTS13, BMP1, C8A, CDH5, CKMT1A, COMP, FBLN1, FETUB, GPLD1, HABP2, HGFAC, HSP90B1, HTRA1, IGFALS, IGFBP2, IGFBP5, INHBE, LGALS3BP, LRP1, LUM, P4HB, PLTP, PON3, PRG4, PROS1, PSG1, PSG11, PSG2, PSG3, PSG6, PSG9, PZP, RCN1, SAA4, SERPINA6, SVEP1, TSKU
